Paper: PMC9642871
Gene lists read by software from the paper's tables and supplementary files (Rummagene). Names were converted to human gene symbols, whatever the organism studied; row order is not kept.

Column: pbio.3001851.s005.xlsx-S1_Data-Unnamed_3
Caption: All data used and referred to in the manuscript using the following format verbatim: **S1 Data**  Raw data file for Fig 1A.(XLSX)  Click here for additional data file
Genes (45): YWHAB, WNT3, CRB2, CTNNA3, PARD6G, WNT16, AFP, PPP2R2C, SERPINE1, APC2, BMPR2, TCF7, WNT7A, WNT10B, NKD2, WNT9B, BMP7, WWTR1, WTIP, DVL3, PPP1CB, WNT4, BMP4, CTNNA2, TGFB1, FZD3, SOX2, FRMD1, WNT8B, CRB1, PPP2R2B, WNT9A, AREG, FZD9, YWHAZ, BMP8B, CCND1, GDF7, RASSF6, BMPR1B, DLG2, WNT8A, TGFBR2, GDF6, AMOT
